Gene lists read by software from the paper's tables and supplementary files (Rummagene). Names were converted to human gene symbols, whatever the organism studied; row order is not kept.

Genes (5): SLC44A5, SLC44A3, SLC44A4, SLC44A2, SLC44A1
Column: ijms-25-08828.nxml-Table_2-Epitope

Paper: PMC11354480
